Source: Rummagene, which extracts columns of genes from supplementary tables. Genes are given as human symbols even where the study used another organism, and not in the table's order.

Genes (10): ALB CD14 CD79A CP CSN2 CSN3 DMBT1 ITLN1 LCN1 LYZ
Column: mbrc-3-085.nxml--Protein_name
Caption: this protein had many functional partners and interacted with several proteins (Fig. 6 and **Table 4**)  Predicted functional partners for Lf proteinITLN1LYZCPLCN1ALBCSN2CSN3CD14DMBT1CD79A

Paper: PMC5047140
